Paper: PMC10030591
Source: Rummagene, which extracts columns of genes from supplementary tables. Genes are given as human symbols even where the study used another organism, and not in the table's order.

Column: 41396_2023_1367_MOESM2_ESM.xlsx-Table_S10_MeroX_XL_Full_Results-Site_1
Caption: AmoX also had individual cross-links to several other proteins (Supplementary Dataset **1**)  Dataset S1
Genes (16): CD27, KRT1, KRT10, KRT14, KRT16, KRT20, KRT24, KRT3, KRT4, KRT5, KRT7, KRT9, RPS13, RPS15, RPS20, RPS28
